Gene lists read by software from the paper's tables and supplementary files (Rummagene). Names were converted to human gene symbols, whatever the organism studied; row order is not kept.

Genes (5): AKT1, JUN, MAPK1, TNF, TP53
Column: ECAM2022-6453501.nxml--Name; ECAM2022-6453501.nxml--Target
Caption: of all selected bioactive ingredients to the receptor is much less than −5.0 kJ/mol. **Table 4**  Docking scores of the top 10 bioactive ingredients of CKG with 5 core targetsJUNTP53TNFAKT1MAPK1

Paper: PMC8752261
